Paper: PMC9688801
Source: Rummagene, which extracts columns of genes from supplementary tables. Genes are given as human symbols even where the study used another organism, and not in the table's order.

Column: cells-11-03589.nxml--Name_Gene_ID
Caption: Canada. Primers of hMSC and NP markers and a housekeeping gene are presented in **Table 2**  qPCR primer listbeta-ACTIN(Reference gene)CD73CD105FOXF1PAX1TEKSOX9HIF-1 ⍺ACAN
Genes (9): ACAN, NT5E, TEK, ENG, FOXF1, PAX1, HIF1A, SOX9, ACTB
